Source: Rummagene, which extracts columns of genes from supplementary tables. Genes are given as human symbols even where the study used another organism, and not in the table's order.

Genes (5): IRF7, PPARA, PPARG, STAT1, XBP1
Column: pone.0286692.pdf-11-Protein

Paper: PMC10237457
